Paper: PMC7415755
Source: Rummagene, which extracts columns of genes from supplementary tables. Genes are given as human symbols even where the study used another organism, and not in the table's order.

Column: 204_2020_2808_MOESM2_ESM.xlsx-significant_genes-PFOA_24_up
Caption: Supplementary file2 (XLSX 83 kb)
Genes (54): LRRC31 PLIN1 KLF11 CYP4A11 RND3 CYP4A22 IFRD1 PLIN2 SH3BGRL2 CLGN CPT2 CREB3L3 YARS1 ADGRG1 RARRES1 SLC25A30 CYP2J2 CPT1A HADHB CHAC1 HADHA HMOX1 DCLK1 ELF3 ASNS ALPK2 ERICH5 CYP2B6 ANGPTL4 FGF21 PEX11A CEBPG FAM241A PCK1 LTBP1 ITPKA SLC7A11 LYRM1 TRIM31 PHGDH SLC16A13 CYP3A4 PSAT1 GALT INHBE ACSL1 PLIN4 TXNIP SULT1B1 SLC27A2 SLCO2A1 HMGCS2 POR PDK4

Column: 204_2020_2808_MOESM2_ESM.xlsx-significant_genes-PFOA_24_down
Caption: Supplementary file2 (XLSX 83 kb)
Genes (38): UGT2B10 TUBB2A SLC6A1 AASS SPP2 DIO1 CPS1 ANKRD1 AQP9 G6PC1 FMO5 HEG1 BRINP1 PKLR ARG1 SYT7 F13B ABCB11 OTC ABAT ADH4 SLC22A10 ART4 TP53INP2 HAO2 ADH1A HSD17B13 SERPIND1 THRSP CXCL10 TNFSF10 ACSS2 RNF125 PID1 GBA3 OPRPN TLR4 CYP39A1

Column: 204_2020_2808_MOESM2_ESM.xlsx-significant_genes-PFOS_24_up
Caption: Supplementary file2 (XLSX 83 kb)
Genes (44): GPRC5B SDSL DEFB1 ABCG2 RARRES1 ASNS ADGRG1 TRIM31 RND3 SLC27A2 KLF11 DUSP9 TMEM178B SLC1A5 DCLK1 SLC7A11 PHGDH PLIN2 ALPK2 PLIN4 SLC1A4 PDK4 PCK1 SLC7A1 SERPINA6 IGFBP6 FLVCR2 SOX9 ERICH5 SLCO2A1 PLIN1 ELF3 ADGRF5 CREB3L3 CHAC1 SLC3A2 CYP3A4 CLGN ALAS1 CYP2C8 CYP2B6 YARS1 PSAT1 KRT4

Column: 204_2020_2808_MOESM2_ESM.xlsx-significant_genes-PFOS_24_down
Caption: Supplementary file2 (XLSX 83 kb)
Genes (99): SPP2 GPD1 WHR1 SLC6A1 TUBB2A F13B NR0B2 ADH6 CASP14 PPP1R3B AFM KDR THRSP TM7SF2 MSMO1 FASN MVD BRINP1 CPS1 CXCL10 APOA2 RANBP3L ALDH8A1 FMO5 HMGCR ITGB8 ABAT GPAM TNFRSF11B G6PC1 G0S2 ADH1A CYB561A3 STC1 DBP RGCC GADD45G ARRDC3 SLC2A2 CYP2E1 ARG1 EBP PID1 DAB1 UGT2B7 SLC22A10 F11 FDPS DGAT2 ELMO1 SERPIND1 ALPP APBA1 ART4 MTSS2 FETUB CDC20B FADS1 DIO1 CPM S100A8 HJV SAT1 LDLR ADH4 PRSS23 HSD17B13 AQP9 OTC HEG1 TNFSF10 PGLYRP2 SLC22A25 HAO2 SYT7 ELOVL6 LSS SC5D OPRPN GBP7 ALDOB RUNX2 IDI1 SERPINA7 ACAT2 SLC22A1 ACSF2 AASS MLXIPL PRG4 PKLR TP53INP2 MCTP1 HPGD ACSS2 PLCXD1 MGP INSIG1 HMGCS1

Column: 204_2020_2808_MOESM2_ESM.xlsx-significant_genes-PFNA_24_up
Caption: Supplementary file2 (XLSX 83 kb)
Genes (440): ITPR1 XPOT SLC38A1 PARP12 STK32A NAV2 RNF187 WDR46 EIF4EBP3 NOP2 CEBPG P2RX7 MBNL2 ABL2 H1-0 IL15RA GRHL1 ZPR1 RRAGC ARIH2 YARS1 CPEB4 SPX WDR74 VEGFA SLC7A2 SOBP EIF2S2 SIAH2 SLC1A5 NUPR1 FHL2 GCLM LRRC8D WARS1 SGTB PCDHAC2 AFAP1 STC2 SLC9A1 CARS1 QRSL1 TIMM44 PYGB CFAP263 GTF2IRD1 CREBRF UTP4 UBIAD1 SHMT2 WDR43 TMEM267 URB2 TOR3A SLC25A33 DPH2 MOCOS SLC3A2 PUS7 CCDC178 NOL6 NOP56 IRS2 ARHGEF2 KLF10 SMOX TARS1 NR1D1 TYRO3 CDC42EP1 TMEM154 SDSL LENG9 GUF1 PSAT1 METTL1 ARK2C PMS2 ADGRG1 CYP3A4 ELF3 NMI BOD1 IRF7 RELB SNAI2 MAPRE3 PKD1 DBN1 ASNS LRCH2 TRIB3 APOL6 SLC6A9 ERICH2 HSPA13 NSMAF SLC35F6 DESI1 SLFN5 HKDC1 IL33R SLC43A1 MXD1 TRIM38 MTHFD1L CLIP4 NBPF1 SH3BP5 BLOC1S2 HOXB9 DUS4L CHCHD10 CSTA RARRES1 TMEM268 GADD45A TNFRSF1B DDX21 KDM7A IGFBP3 RPL22L1 IL18R1 STAC PPM1L TNFRSF9 IFIT5 SLC50A1 CCND2 SESN2 CREB3L3 YRDC NDUFAF4 PTX3 DDIT3 CCL20 CCDC59 PPARGC1A PXDC1 TXNIP PFDN2 BRF2 PTPN9 TRIM31 JMJD4 HEMK2 PLIN4 SH3BGRL2 CCPG1 ABITRAM TTLL11 MED10 GPCPD1 RND3 SLC17A1 DNAJC2 PDGFA ZC3H8 UNC5B ITPKA LONP1 PUS1 DUS3L ARRDC4 ERN1 ATF3 UTP20 PAK1IP1 TOMM40L NTN4 S100A14 NRCAM NOPCHAP1 PHGDH ALPK2 MRTO4 TYW5 CXCL16 DOCK11 IPO4 KLF4 COX19 SFXN4 EXOSC5 SERPINE1 PXK LAMP3 RIOK1 NOB1 ALKBH8 ABCE1 NCK2 RSL24D1 SLC1A4 KLHL5 DDIT4 CSRNP2 EPRS1 ICAM1 LRRC37A3 UTP15 ATP2B1 AIMP2 FARSB SLC16A9 IQCB1 FAM241A TMEM184A TES DUSP10 TOX3 TLR3 ANK2 SOX9 EIF4EBP1 PLD6 UPP1 HMOX1 SURF2 CCDC85C TUBE1 MSC IFRD2 WDR3 SH3BP2 XAF1 REXO4 GDF15 PSMB10 CFAP97 IARS1 RCAN2 PPRC1 PPIL6 GPRC5B CBLB BIRC3 RASD2 DLG3 FTH1 TCEA1 EIF6 CD14 RAB11FIP2 RRP12 GCC1 SCG5 TBL1X RASD1 PCDH1 HEATR1 LIAS PSME2 JAG1 ODC1 SLC16A1 HSPBAP1 KCNQ3 MYC MIX23 LAMA4 DKC1 RUFY3 FLNB CLGN IFRD1 UTP25 PCBD2 MUTYH RBCK1 CHAC1 RPF2 ZSWIM7 DTD1 DUSP12 SERPINE2 ZNF22 ABCA12 IRAK2 MICALL1 TTC39B SNTB1 CBX4 BCL2 JMY RRS1 EREG PCK2 QSOX2 RAB3IL1 PER2 GNL3 YDJC PIERCE2 SH2B3 PNO1 SCMH1 PSPH FGF21 SIK1 TSEN15 LTBP1 IL20RB CMSS1 FYRD1 ANGPTL4 ZNF146 MKX TMEM156 NIBAN1 CTH GPT2 MKNK2 DNAJA3 LHFPL2 SLC27A2 ARG2 PDE1C TPD52L1 PDK4 EIF5 TRMT10B ITGA2 DCBLD1 ATF4 NCOA7 SUPV3L1 CYP2B6 NGRN XPO5 TNFAIP3 EXOSC8 TNFAIP2 SPIRE1 RIOX2 BLTP3A TXLNG E2F5 TRIM25 LRRC31 CYP2A6 NFIL3 FAM204A INPP5B PUM3 RETSAT JPH1 KANSL3 SLC22A15 FMNL2 TATDN1 CEP290 AXIN1 SGPL1 TNFRSF21 SLC7A1 NOP16 ABCC4 POLR3C ZEB2 EEF2KMT TSLIG3C KLF11 BAIAP2L1 RIPK2 NR2C2AP SPTBN2 LYRM1 RPP40 ZFAND2A SLC17A3 TNFRSF12A MAK16 PPDPF NAT9 RRN3 PLK3 CLIP1 POR CERS6 DUSP5 KCTD13 KCTD15 ZBTB2 TRMT1 CPT1A NLE1 TMEM171 INHBE RPL36 CFAP68 BYSL MYBBP1A SRXN1 SLCO2A1 QTMAN GART ERICH5 CMKLR2 NIFK RHBDF2 PKN1 SLC7A5 CCN1 JUNB ARL8A DCLK1 IRF1 ITGA5 SEMA3D ANKRD27 LRATD2 ZNF593 GADD45G METRNL PMAIP1 GLIS3 TIMM9 AARS1 USP36 CHST11 PLIN2 CAPN5 FOXC1 SLC15A4 PYROXD1 METAP1D ATP2B4 KLC2 DDX50 RHBDD1 FAM89A EPHA2 EPB41L1 GTPBP2 SLC37A2 SLC7A11 RCC2 IGFBP1 PRDM16

Column: 204_2020_2808_MOESM2_ESM.xlsx-significant_genes-PFNA_24_down
Caption: Supplementary file2 (XLSX 83 kb)
Genes (525): MLXIPL NNT PDE11A TMEM86B FMO5 CYP4X1 EHHADH NDUFB1 ADH1B AURKB ORAI3 RRM2 KDM8 PON1 LIPG MINDY1 ALPL FANCA DKK1 ALDH4A1 AQP9 PDZK1IP1 LRG1 GBP2 PNPLA3 FAM111B CYP2E1 MOGAT3 HPGD GRB7 FMO4 ATAD2 HAO2 BCHE LMNB1 CNKSR2 MAGI3 PCYT2 UGT2B10 S100A9 RRM1 LGR4 CDC20 HEG1 PNP BIRC5 CROT PIK3IP1 DHCR7 CYP8B1 UGT2B15 GDA TROAP PAH MKI67 LSS ARL6IP1 PAIP2B STC1 SMC4 ERG28 ATG4A SFN HMMR KLKB1 PDK3 GLDC PXMP4 CALML4 YPEL3 VNN1 MTFR2 HMGCS2 UPB1 SLC1A1 TLR4 SYT7 BDH1 MANF SPANXC ERBB3 TDP1 KDELR3 DCAF11 LPIN3 GJB1 ANLN TM4SF4 TIMELESS FEN1 TIPE1 MPZL2 SH3RF2 GCDH SLCO1B1 ABCC9 MYORG TUBB4B AFM G6PC1 GBP7 ETV1 ATP1A2 SULT1C2 FAXDC2 APOC1 TICRR NCAPD3 DBP H3C10 ELOVL6 GSTA2 S1PR1 ALDOB KIF18B HMGCS1 NT5E LDLR H3C6 KLC4 SDF2L1 PIEZO2 RNF43 HMGCR FMO3 ACSF2 MOSPD3 GNMT ST6GALNAC6 GLS2 SARDH FETUB MBL2 NUDT1 CDCA3 SLC35D1 SLC47A1 ACOX2 ENTPD7 HPR HSD17B6 BRINP1 PCSK6 TJP2 ZDHHC12 ECT2 SLC28A1 CCNB1 DHRS1 XKRX ACADSB ST6GAL1 TUBB2A ALDH3A1 MCEE BUB1 DCK H2BC21 DEPDC1 HGD TMPO AGPAT1 GPR88 CYP4F2 PBK PIK3C2G DHODH DNAJB5 KIF20A ERP27 CDKN2C FOXM1 SCARA3 GPT MCF2 ADH6 SUV39H1 KIF14 PKLR EBP DEPDC7 PDIA4 NUSAP1 PGC SLC25A44 FAABTP STARD4 TMEM176A WNK3 CHST9 TTK ACSM2B ACAT2 CARD6 KHK AASS NAPEPLD NR0B2 ANG PIAS3 ALPP FDPS E2F8 DGAT2 BKGD SLC2A12 CPM SQLE GPD1 KIF20B OSBPL5 DNAJC3 GYS2 ACSS2 FOXO4 DMGDH HABP2 IDH2 KIF11 CLDN14 INCENP GPER1 F11 GAS2L3 CRELD2 PDE3B CENPE ACOT2 SPARC CDK2 SERPINA11 VIL1 IGF1 SACK1D SPAG5 BMP4 TMEM150C PLD5 MFSD2A CRP AGXT2 CKS2 SELENBP1 AOC1 IL22RA1 LDHD SFXN5 MGST2 MOGAT2 EPHX2 CPN1 SOX13 C9 ACSM2A FREM2 MELK HSD3B1 RTN1 SLC5A12 SPP2 PCSK9 SELENOO PDZK1 HAGH KRT5 TM7SF2 SLC31A2 HNF4A MTMR4 PPP1R1A DPYS NMU MMACHC AHSG SEC14L2 ARHGEF39 WEE1 CHN2 LUM DAB1 TRIM32 GAS2 CYP7A1 KNG1 DEPDC1B C1orf226 ABCB11 RANBP3L PLD1 STARD5 NDC80 KIAA0040 SLC37A4 CCNF ATP5IF1 PANK3 SLC6A8 SLCO2B1 F10 SUOX GSTA4 CCDC107 SORD MANEA SLC5A9 RGCC HRG NXPH4 ALAD ATP6V0E2 SERPIND1 THRSP FOXO3 PDE7B NSDHL PXMP2 DPP4 CYP27A1 SLC6A1 MPV17L2 DSEL LIG1 CFHR4 SEMA4B RUNX2 PLG HAAO GLUL ACSM5 CPS1 MMUT TMEM106C ALDH6A1 CPED1 PGLYRP2 ESCO2 PCYOX1 ACSL4 IFITM2 MGP ALDH8A1 SLC16A2 INHBC TNFSF10 SMLR1 PID1 FASN SLC10A1 DIO1 PDGFD SLC25A18 CDC20B BORA BPHL NDRG2 GGH CFHR3 CAVIN3 CEL EYA4 PLA2G12B SLC10A5 CIDEB POLA2 GBA3 DCXR UGT2B7 SERPINA10 LDHA OPRPN ARG1 ZWINT ITGB8 KIF22 AMDHD1 RDH16 CDC25C PBXIP1 S100A8 HJV CEP152 EPHA1 PCDHGC3 HAL SIDT2 AMPH COQ10A ATP2B2 PLAC8 ABCA8 VSNL1 NCAPD2 HRCT1 PLCXD1 TMEM14A UPF3A XDH SLC23A1 CYB561A3 PLXNC1 SLC22A25 UBE2T CDK2AP2 TP53INP2 THBS1 NDUFB3 PBLD KNL1 PLA2G1B ATAD5 GLYCTK IRF6 SESN3 CXCL10 SCP2 GTSE1 F2R CEP78 BAAT ASPM CENPA RAB26 KMO RNASE4 FAM171A2 TTPA CCNA2 AURKA KPNA2 ELMO1 PON2 F9 RNF152 UGT2A3 TECR ADH4 MICAL2 SERPINF1 AGMO MVK IL17RB BRINP3 CASP14 GALNT11 RIPOR2 SEMA4G GLYATL1 MVD SKP2 SLC22A1 SLCO4C1 DHTKD1 DPYD TNFRSF11B SLC46A3 PAQR9 C8A SNRNP35 APAF1 ALDOC ADH1A INSIG1 NFKBIZ SLC40A1 ARRDC3 HSD17B13 CYP1B1 CYGB WDR72 FOXA1 OTC SFXN3 SLC38A3 ANXA13 TNFSF14 ABCA6 ANP32E SULT2A1 FZD1 GLYAT KCNJ16 C4BPB ABCG5 IDI1 ART4 CLRN3 ENDOG APPL2 AGL PRSS23 SLC2A2 FDFT1 C2orf72 DAO SERPINA7 CLEC2B RFTN1 C1QTNF1 CFHR2 ECHDC2 TEX11 ABAT OXER1 SC5D RBP5 ESPL1 TXNDC16 ST6GALNAC2 F13B SLC22A10 KLB GINS1 MSMO1 SPC24 KDR NDUFA2 FAM20A PCSK5 CENPI ADSS1 CDK1 PLK1 ABCG8 RECK ACOT1

Column: 204_2020_Article_2808.nxml--Gene_name
Caption: The Netherlands. The PCR conditions consisted of an initial denaturation of 95 °C for **1**  Primer sequences used for qPCRForwardRPL27ANGPTL4PDK4PLIN2PLIN4CPT1AADH4LSSFDPSHMGCREBPIDI1ACAT2
Genes (13): FDPS PLIN2 CPT1A EBP LSS RPL27 PDK4 ACAT2 IDI1 ADH4 PLIN4 ANGPTL4 HMGCR
